Source: Rummagene, which extracts columns of genes from supplementary tables. Genes are given as human symbols even where the study used another organism, and not in the table's order.

Genes (11): PECAM1, COL4A1, ACTA2, BMP4, CDH2, ACTB, GREM1, TEK, GAPDH, FN1, SNAI1
Column: 41598_2023_Article_36808.pdf-3-Gene

Paper: PMC10267201
